Paper: PMC13796046
Source: Rummagene, which extracts columns of genes from supplementary tables. Genes are given as human symbols even where the study used another organism, and not in the table's order.

Column: Table2.docx-3-Analyte; Table2.docx-4-Analyte; Table2.docx-5-Analyte
Genes (5): ICAM1 IL10 IL4 IL6 SELE

Column: Table2.docx-6-Specificity
Genes (23): CCR7 CD14 CD163 CD19 CD24 CD27 CD38 CD4 CD83 CD86 CD8A CR2 FCGR1A FCGR3B IL3RA IL7R KLRK1 LILRB2 LILRB4 LY75 NCAM1 NCR3 PTPRC
